Paper: PMC6813411
Source: Rummagene, which extracts columns of genes from supplementary tables. Genes are given as human symbols even where the study used another organism, and not in the table's order.

Column: Table_1.docx-0-Percent_positive_cells
Caption: molecules were quantified (Figure 1) and cellular composition of isolated cell population was analyzed (**Table S1**)  Cellular composition of analyzed primary derived CGD patient tissue samples  Click here for additional data file
Genes (6): B3GAT1, FUT4, CD14, CD4, CD19, NCAM1
